Paper: PMC6798149
Gene lists read by software from the paper's tables and supplementary files (Rummagene). Names were converted to human gene symbols, whatever the organism studied; row order is not kept.

Column: Table_4.xlsx-Supplementary_Table_3-GeneSymbole
Caption: can satisfy all estimation conditions. The list of genes in WRT is listed in **Supplementary Table S4**  Integration model from three great models in OvCa  Click here for additional data file
Genes (36): ACKR3, AGR2, ALDH1A2, ALDH5A1, APC, AXL, B4GALT5, BCHE, CD38, CTNNBL1, CXCL9, DES, GJB1, GMPR, GSTZ1, ID4, IGFBP6, ITPKC, KRT4, LTBP1, MAK, MARK4, MRPS31, MTRF1, N4BP2L2, NUCB2, OSR2, PCK2, PSMC4, PTPN1, RAB11FIP5, SERPINA1, SLC7A11, SPDEF, TEAD1, XRCC4

Column: Table_1.xlsx-Supplementary_Table_1-Unnamed_2
Caption: HRs. However, the 13 models showed nearly no overlap for any two models ( **Supplementary Table S1**)  The list of genes in the 13 gene signature models  Click here for additional data file
Genes (52): ABCA1, ACOT7, ARHGAP6, ASPSCR1, BOP1, CERK, CLN6, COLGALT1, DNASE2, EFEMP1, EHMT2, EID1, FAT4, FCHO1, GRK6, GULP1, H2BC3, HDHD3, HERC1, HNRNPU, IGFBP5, ITM2B, KCNAB1, KL, KRT8, LEPR, LPAR2, MTAP, PAOX, PDE8A, PEX3, PIGB, PPAN, PRKD3, PSD3, RAB2A, RB1CC1, RECK, REV3L, RNF121, RUNX1T1, SEC63, SIRT1, SKIC3, SRRT, SRSF11, SS18, TAX1BP1, TSPAN7, TWNK, UBL3, ZBTB16

Column: Table_1.xlsx-Supplementary_Table_1-Unnamed_8
Caption: HRs. However, the 13 models showed nearly no overlap for any two models ( **Supplementary Table S1**)  The list of genes in the 13 gene signature models  Click here for additional data file
Genes (275): ABCB7, ABCC3, ABLIM1, ACP1, ACRV1, ACTA2, ACTB, ACTG2, ACTR3B, AGFG1, AGR2, AKR1A1, AKT1, ALDH9A1, ALMS1, ANXA3, AP2A2, API5, ARAF, ARHGDIA, ARMC1, ASAP1, ASF1A, ATP1B3, ATP5MG, ATP5PB, B3GNT2, BAK1, BGN, BHLHE40, CAMK2N1, CANX, CAP1, CAPN5, CCNG2, CD46, CDH5, CDK17, CDK20, CDK8, CEACAM5, CEACAM6, CEACAM7, CEP55, CHPF2, CHTOP, CILP, CKLF, CLCA1, CLIP1, CNOT8, COL10A1, COL4A6, CYB5B, CYP27A1, CYP51A1, CYRIB, DBI, DCK, DCTN5, DCTPP1, DCUN1D4, DHCR7, DHRS9, DHX29, DICER1, DLAT, DLG1, DNAJB12, DNAJC16, ECPAS, EDF1, EHF, EI24, EIF4E2, EIF5, FAAH, FADS2, FAM174B, FSCN1, G3BP1, GCH1, GMFB, GNA11, GNG4, GNPDA1, GOLPH3, GPR137, GPX2, GRAMD1B, GRK6, GRPEL1, GRSF1, GSPT1, HECTD4, HEY1, HMBOX1, HMGCS1, HMGCS2, HMOX2, HNRNPUL2, HOPX, HSD17B11, HSPA8, HTATIP2, IDI1, INHBA, INPP5B, INTS12, ISCA1, JAG2, KCNN1, KCTD5, KLF5, KLHDC3, KLK10, KMT5B, KPNA3, KPNA6, LARP4, LCMT2, LDB1, LGALS4, LIPA, LMO4, LSM3, LTA4H, LZTFL1, MAPK1, MAPK1IP1L, MAPK9, MAPKAP1, MAPKAPK2, MARCKS, MB, MDFI, MEA1, MLF2, MLH1, MLX, MRPL13, MRPL2, MRPL35, MRPL49, MRS2, MSMO1, MST1, MTMR11, MTMR2, MYO1D, NASP, NDST1, NDUFA9, NDUFAB1, NDUFAF4, NETO2, NFIB, NID1, NKX3-1, NSFL1C, NSMCE4A, NTAN1, NUDT21, PCGF3, PDSS1, PEBP1, PEX11A, PGAM1, PHF3, PHKA2, PIGR, PITRM1, PLCB3, PLEC, POLR3K, POMP, PPAT, PPP1R26, PPP2R3C, PPP2R5C, PPP2R5D, PRRX1, PRSS3, PSMD12, PTBP1, PTP4A1, PWP2, R3HDM2, RAB26, RAB5B, RABIF, RAC1, RBM39, RCHY1, RESF1, RFC3, RGP1, RNF10, RNF13, RNF14, RNF34, RNF6, RNF7, RNGTT, RNPEPL1, ROR1, RPA3, RPL31, RPP30, RRBP1, RSU1, RYBP, S100P, SCUBE2, SELENOT, SEPTIN10, SIVA1, SIX2, SLC12A2, SLC25A5, SLC29A1, SLC5A3, SMAD2, SNRPD3, SNX13, SNX19, SNX7, SPEN, SPHK2, SREBF2, SRF, SRRM1, SRSF3, SSR1, SSX2IP, STX7, SUB1, TAC3, TASP1, TBCC, TFF3, THBS4, TIMM10B, TKTL1, TM9SF3, TMED5, TMEM14B, TMEM161A, TMEM259, TMEM50A, TMX2, TOMM40, TPD52, TPP2, TRAM1, TRAPPC4, TRAPPC9, TSR1, UBE2K, UBE2L3, UBE4B, UGT2B17, UQCRC2, USP14, VEZF1, WIZ, YIPF3, YIPF6, YWHAE, YWHAZ, ZCCHC8, ZMYND11, ZNF106, ZNF292, ZNF337

Column: Table_1.xlsx-Supplementary_Table_1-Yoshihara_2012
Caption: HRs. However, the 13 models showed nearly no overlap for any two models ( **Supplementary Table S1**)  The list of genes in the 13 gene signature models  Click here for additional data file
Genes (126): ACKR3, AIMP2, ALOX5AP, ANKZF1, ANXA1, APOL1, ARMCX2, ASCC2, ATP5F1E, ATP5PF, B4GALT5, BABAM1, BCL2A1, BIN1, CCL2, CCL5, CD209, CD38, CD8A, CDC14B, CDK7, CHD8, CLDN7, CNDP2, COL13A1, COX17, COX6A1, COXFA4, CTSH, CXCL2, CXCL9, DAD1, DNAJB1, DSTN, EIF2B1, EIF3K, FCER1G, FGL2, FKBP1B, FNDC3A, G6PD, GLRX3, GPHN, GRSF1, GSTM3, GTF3A, HADHA, HDAC1, HK2, HLA-DPB1, ID4, IGSF6, IL1B, IRF1, ITGAL, KANK1, KAT6A, KATNB1, KIF3C, KIFAP3, LAPTM4A, LRP12, LRRC1, LRRC59, MCAT, MICU2, MMP11, MPHOSPH8, MRPS27, MTRF1, N4BP2L2, NCKAP1L, NCOA1, NDFIP1, NDUFB4, NUCB2, NUP107, NUP210, NUP98, OSR2, PARVA, PCYOX1L, PFDN2, PGK1, PPFIA1, PRPF18, PRSS8, PTN, RAB25, RAB3GAP2, RAD17, RAF1, RASGRP1, RBX1, RCOR3, RNASET2, RNF14, RNF146, RPL11, RPS21, RPS7, RTL8A, RTN2, SACS, SCRN1, SERPINA1, SKIL, SLC7A11, SMARCAL1, SMYD2, SMYD3, SNRPD2, SPDEF, SPTLC1, SRPX, TBCB, TEAD1, TEX264, TNIK, TREM2, UBE2L6, UBL3, USP16, WDR73, WIPI2, WSB2

Column: Table_1.xlsx-Supplementary_Table_1-TCGA_2011
Caption: HRs. However, the 13 models showed nearly no overlap for any two models ( **Supplementary Table S1**)  The list of genes in the 13 gene signature models  Click here for additional data file
Genes (177): AADAC, ACOT13, ACTR5, ACVR2A, ADA, ADA2, AKT2, ALDH5A1, ANKRD46, ANXA4, APC, ARL6IP5, ATP1A3, B4GALT5, BCL7C, BLCAP, BMPR2, BSCL2, BTN2A2, BTN3A1, CALB1, CAMK2G, CASC3, CCNF, CD27, CDC50B, CDH16, CEMP1, CLEC11A, CLK2, CLTCL1, COMMD4, CREB3, CSRP1, CTNNBL1, CUL4B, CUTA, CWC25, CXCL13, CXCL9, DAP, DBF4B, DCP2, DHX34, DHX35, DLGAP4, DMC1, DMPK, DMWD, DNAJC4, EDNRB, EFNA1, ELMO2, EML2, ERBB2, ETV4, FAH, FAM8A1, FBXL18, FJX1, FLOT1, GAD1, GAGE1, GALNT6, GEMIN7, GEMIN8, GJB1, GMEB2, GMPR, GRB7, GRWD1, GSTZ1, GTF2F2, H2AC17, H2AC4, H2BC17, H3C6, H4C8, HHLA2, HIF3A, HIGD1B, HIRIP3, HLA-DMB, HLA-DOA, HLA-DOB, HLCS, HSPA1L, HSPBAP1, HYAL2, ICOS, ID4, IL2, IRF2BP1, ITPKC, KCNG1, KPNA3, KRT13, KRT4, LEF1, LRRC31, LTBP1, MAPT, MARK4, MAST4, MATN2, MBNL3, MED25, MGRN1, MRPS31, MTHFS, MTRF1, MUC4, NAB1, NDUFC2, NEK3, NLK, NOTCH4, NUFIP1, OR3A1, PABPC1, PAK4, PCK2, PDP1, PGAP3, PHF20, PHKG2, PHLDA3, PIGP, PLXNA1, PNPLA4, PSMC4, PTPN1, RAB4B, RBP1, RGS19, RNF44, RPL23, RTN3, SAMD4B, SASH1, SH3TC2, SHMT2, SLC1A4, SLC25A30, SLC7A11, SMG5, SPAG5, SPRY2, STK16, STK4, STRN4, SUPT5H, TBP, TCF15, TCP11, TGIF2, TMX4, TNFSF11, TRIM13, TRIM27, TTC31, UBD, USH1C, UTP6, WARS1, WIPF2, WWOX, XRCC4, YTHDC2, ZFP36, ZFR, ZHX3, ZNF184, ZNF331, ZNF574, ZNF611, ZNF76

Column: Table_1.xlsx-Supplementary_Table_1-Verhaak_2013
Caption: HRs. However, the 13 models showed nearly no overlap for any two models ( **Supplementary Table S1**)  The list of genes in the 13 gene signature models  Click here for additional data file
Genes (94): AADAC, ACOT13, ADIPOR2, AKAP12, ALDH5A1, ANXA4, ASAP3, B4GALT5, BLCAP, CD38, CH25H, CHIT1, CITED2, CRYAB, CST6, CTNNBL1, CUTA, CXCL13, CYTH3, DAP, DLGAP4, DNAJB5, ECH1, EIF3K, ETS1, EXOC6B, FAM8A1, FBXL18, FJX1, FZD5, GAD1, GALNT10, GJB1, GMPR, GPM6B, GTF2F2, HLA-DOB, HOXA5, HSPA1L, HSPB7, IRF2BP1, LIPC, LRIG1, LUC7L2, MARCHF6, MARK4, MCM3, MMP12, MRPS12, NEBL, NFKBIB, NOTCH4, NSG1, OPA3, PAK4, PARD6B, PDP1, PEX6, PHKA1, PI3, PMVK, PRSS16, PSMC4, QPRT, RAB40B, RB1, RGL2, RPS16, RPS6KA2, RXRB, SAMD4B, SASH1, SDF2L1, SH3PXD2A, SIRT5, SLC37A4, SNRPA1, SPDEF, SUPT5H, TCF15, TFPI2, TRIM27, UBD, UTP20, VPS52, WASHC4, WDR45B, WDR77, XPO4, ZC3H13, ZFHX4, ZNF12, ZNF76, ZNF780B

Column: Table_1.xlsx-Supplementary_Table_1-Yoshihara_2010
Caption: HRs. However, the 13 models showed nearly no overlap for any two models ( **Supplementary Table S1**)  The list of genes in the 13 gene signature models  Click here for additional data file
Genes (87): ADK, AGR2, AQP10, ARAP1, ARFGEF2, AUP1, B4GALT5, BCL2L12, C11orf16, C4BPA, CCDC9, CCL13, CD70, CEP162, CFAP45, CIB2, CLDN10, CSE1L, DERL1, DIAPH3, DLG3, DNAH2, DNAH7, DUSP4, E2F2, EHD1, EVA1A, FAM135A, FAM217B, FILIP1, FOXA2, FOXJ1, GART, GPIHBP1, HK2, HLA-DMB, HROB, IKZF4, IL23A, KDELR1, LY6K, MAK, MAP6D1, MARK4, MBOAT7, MMP1, MYL9, NUDT22, NXPH4, OBSL1, PCNX1, PDSS1, PEDS1, PLA2G4A, PLCE1, RIBC1, RIBC2, RIIAD1, RPH3AL, RPS14, RSPH14, RSPH9, SAE1, SAR1A, SH3BGRL2, SKA3, SLC25A14, SLC40A1, SLITRK1, SPAG8, SPATA18, ST3GAL6, ST6GALNAC1, SYTL1, TEKT2, TIE1, TMEM17, TP53RK, TPCN2, TSNAXIP1, WDR37, XKR8, ZMYND10, ZNF256, ZNF419, ZNF8, ZWILCH

Column: Table_1.xlsx-Supplementary_Table_1-Gyorffy_2012
Caption: HRs. However, the 13 models showed nearly no overlap for any two models ( **Supplementary Table S1**)  The list of genes in the 13 gene signature models  Click here for additional data file
Genes (6): BIRC5, CDKN1B, CDKN2A, IFNG, KLK6, MUC16

Column: Table_1.xlsx-Supplementary_Table_1-Riester_2014
Caption: HRs. However, the 13 models showed nearly no overlap for any two models ( **Supplementary Table S1**)  The list of genes in the 13 gene signature models  Click here for additional data file
Genes (197): ACKR3, ADARB1, ADH1B, ADNP, AFG3L2, AKAP12, ALDH1A2, ALDH5A1, AP3S1, APBB2, APC, APOD, APPL2, AQP5, ARHGAP19, ARID5B, AVPI1, AXL, B4GALT5, BAG1, BCHE, BMI1, CAVIN1, CD302, CD38, CDC23, CDK8, CEP83, CETN2, CH25H, CHD1, CILP, CLDN10, CLIP3, CNN1, COL11A1, COL16A1, COL5A2, COL8A1, COMP, CRNKL1, CSNK1G3, CTNNBL1, CTSK, CUX1, CXCL11, CXCL14, DCN, DDB2, DNPH1, DSE, DUS1L, ECM2, EDNRA, EHD2, EXTL2, EYA4, FABP4, FBL, FBXO9, FERMT2, FLNC, FOXJ1, FSTL1, FSTL3, FXYD1, FXYD5, GALNT10, GFPT2, GGNBP2, GJB1, GMPR, GPATCH1, GPC1, GPT, GRHPR, GSTP1, GSTZ1, GULP1, GZMB, H2BC11, HOXA5, HSD17B6, HSD3B2, IGFBP6, IL2RG, ISG20, ITGB7, ITPKC, ITSN1, JMJD1C, KCNV1, KEAP1, KIF20B, KRT23, KRT4, LEFTY2, LGALS3BP, LMO7, LMOD1, LRRC17, LTA4H, LTBP1, LTBP4, MAD2L1BP, MAK, MAN1B1, MARK4, MATN3, MEOX2, MFAP4, MLLT10, MOXD1, MRPS31, N4BP2L2, NCOA3, NFS1, NFX1, NINJ1, NKG7, NR1H3, NT5C, NUAK1, OAT, P4HA2, PACSIN3, PAF1, PALLD, PCK2, PDE1A, PDGFD, PDGFRA, PDGFRB, PDPN, PDS5B, PI3, PIR, PJA2, PLAAT4, PPEF1, PRSS16, PSMB8, PSMC4, PSMD8, PTPN1, PTPRCAP, RAB11FIP5, RARB, RASA1, RB1, RECK, RECQL, RHOT1, RIN2, RPS6KA2, RPS6KC1, SAMD4A, SAT1, SEMA4F, SERPINA1, SERPINE1, SIRT5, SLC20A2, SLC37A4, SLC5A1, SLC7A11, SNAI2, SNTB2, SPATA2, SPDEF, SPOCK1, ST6GAL1, STK39, SVIL, SYDE1, SYT11, TAP1, TEAD1, TESK1, TIMP3, TJP1, TMEM134, TNFAIP6, TP53BP2, TRIL, TUFT1, UCP2, URI1, UTP14C, VWA8, WDR45B, WDR77, XRCC4, YWHAB, ZCCHC24, ZEB1, ZNF672

Column: Table_1.xlsx-Supplementary_Table_1-Crijns_2009
Caption: HRs. However, the 13 models showed nearly no overlap for any two models ( **Supplementary Table S1**)  The list of genes in the 13 gene signature models  Click here for additional data file
Genes (85): AAK1, ACSM1, AIPL1, ATP5F1D, BAX, BRSK1, C1QTNF3, C1orf159, C1orf198, CACNA1B, CACNG6, CARMIL3, CASS4, CCL28, CDH19, CDYL2, CES2, CFAP58, CNTFR, CPE, CRYBB1, DDB2, DELE1, DRC7, FEZ1, FGFBP1, FGFR1OP2, FKBP7, GCM1, GNAZ, HIPK1, ITGB7, JAK2, KDELR2, KLF12, KLHL7, KPLCE, KRT10, KYNU, LIN28A, LPCAT4, LRRC17, LRSAM1, METTL4, MFAP2, MICOS10, MUTYH, MXD1, NANOS1, NCR2, ODF4, OR10A3, OR2AG1, OR4C15, OR51B5, OR51I1, OR6F1, OR9G9, OSGEPL1, OSM, PKHD1, PLPP3, PPCDC, PRELP, PTCH2, PTPRN2, RIN1, RIT1, SCO2, SELENON, SIGLEC8, SMPD2, SPATA13, SPATA18, SYT11, TMEM150A, TMEM45A, TRO, TRPV4, WDR7, WNT16, ZBTB8A, ZNF12, ZNF521, ZNF569

Column: Table_1.xlsx-Supplementary_Table_1-Yang_2016
Caption: HRs. However, the 13 models showed nearly no overlap for any two models ( **Supplementary Table S1**)  The list of genes in the 13 gene signature models  Click here for additional data file
Genes (19): AGR2, ALDH1A2, BCHE, CCDC181, CCL15, CDC7, CLEC3B, DES, DUOX1, EFEMP1, ENTREP1, FCGBP, IGFBP6, LYVE1, MAK, OSR2, OVGP1, PRAME, PSRC1

Column: Table_1.xlsx-Supplementary_Table_1-Willis_2016
Caption: HRs. However, the 13 models showed nearly no overlap for any two models ( **Supplementary Table S1**)  The list of genes in the 13 gene signature models  Click here for additional data file
Genes (31): AGR2, APC, AQP1, ASAP3, AXL, BCHE, CAAP1, CDH1, CYB561, CYBRD1, DES, ESR2, FAM174B, GJB1, GMNN, GOLPH3, LRIG1, LRRN3, NUCB2, PAXIP1, PINK1, POLA2, POLD3, RAB11FIP5, SDF2L1, SDR39U1, SLC33A1, SLC37A4, URI1, XBP1, XRCC4

Column: Table_1.xlsx-Supplementary_Table_1-Sabatier_2011
Caption: HRs. However, the 13 models showed nearly no overlap for any two models ( **Supplementary Table S1**)  The list of genes in the 13 gene signature models  Click here for additional data file
Genes (7): A1BG, ALCAM, PAH, SLC7A2, TMEM260, TMPRSS3, TSPAN6
